Paper: PMC5648619
Source: Rummagene, which extracts columns of genes from supplementary tables. Genes are given as human symbols even where the study used another organism, and not in the table's order.

Column: 12264_2017_Article_132.nxml--Gene
Caption: transcriptional expression of seven Nav subtypes in hDRGs and mDRGs: TTX-sensitive Navs (Nav1.1, Nav1.2, Nav.1.**3**)  Statistics of species difference in the expression of mouse and human Nav1.1, Nav1.2, Nav1.3, Nav1.6, Nav1.7, Nav1.8, and Nav1.9 from the samples shown in Fig. 2Nav1.1Nav1.2Nav1.3Nav1.6Nav1.7Nav1.8Nav1.9
Genes (6): SCN10A SCN1A SCN2A SCN3A SCN8A SCN9A
